Paper: PMC8184748
Gene lists read by software from the paper's tables and supplementary files (Rummagene). Names were converted to human gene symbols, whatever the organism studied; row order is not kept.

Column: 41467_2021_23695_MOESM5_ESM.xlsx-prob_info-Unnamed_3
Caption: step-by-step protocol for FFPE-TLC is provided in Supplementary information. In brief, for FFPE-TLC a 2–**1**  Supplementary Data 1
Genes (18): BCL10, BCL2, BCL6, CCND1, CD79A, CD79B, CDKN2A, CREBBP, EP300, EZH2, IGH, IGK, IGL, KMT2D, MYC, MYD88, PTEN, TP53
